Paper: PMC6915909
Source: Rummagene, which extracts columns of genes from supplementary tables. Genes are given as human symbols even where the study used another organism, and not in the table's order.

Column: GTC-24-827-s002.docx-2-gene_symbol
Caption: = 3 and d ≥ 4 genes did not appear to be affected (Figure **[Link]**)  Click here for additional data file
Genes (7): CHML TIGD1 UGGT2 CTC1 CENPC CPNE1 LPL

Column: GTC-24-827-s002.docx-4-Gene
Caption: = 3 and d ≥ 4 genes did not appear to be affected (Figure **[Link]**)  Click here for additional data file
Genes (15): KMT2E SCFD2 APOB ANXA7 GAPDH PCSK9 SULT1C2 MDGA2 ASAH1 DAAM1 PLCB1 LRP1B SLC5A12 GPHN KCNJ16
